Paper: PMC9133459
Source: Rummagene, which extracts columns of genes from supplementary tables. Genes are given as human symbols even where the study used another organism, and not in the table's order.

Column: DataSheet2.docx-0-Gene
Caption: Click here for additional data file
Genes (6): CD274, CD276, CTLA4, EGFR, PDCD1, TNFRSF4

Column: fgene-13-903634.nxml--Regulator
Caption: regulators impacted HNSCC immune profiles, we extracted the expression of 21 m6A modification regulators (**Table 1**)  Summary of common m6A regulatorsCBLL1METTL3METTL14METTL16RBM15/RBM15BWTAPZC3H13ZCCHC4ALKBH5FTOEIF3HNRNPA2B1HNRNPCIGF2BPsYTHDC1YTHDC2YTHDF1YTHDF2YTHDF3
Genes (17): ALKBH5, CBLL1, EIF3A, FTO, HNRNPA2B1, HNRNPC, METTL14, METTL16, METTL3, WTAP, YTHDC1, YTHDC2, YTHDF1, YTHDF2, YTHDF3, ZC3H13, ZCCHC4

Column: DataSheet1.xlsx-correlation_s-gene; DataSheet1.xlsx-correlation_s-Unnamed_7
Caption: Click here for additional data file
Genes (21): ALKBH5, CBLL1, FTO, HNRNPA2B1, HNRNPC, IGF2BP1, IGF2BP2, IGF2BP3, METTL14, METTL16, METTL3, RBM15, RBM15B, WTAP, YTHDC1, YTHDC2, YTHDF1, YTHDF2, YTHDF3, ZC3H13, ZCCHC4
